Paper: PMC6240145 (part 2 of 16)
Gene lists read by software from the paper's tables and supplementary files (Rummagene). Names were converted to human gene symbols, whatever the organism studied; row order is not kept.

Column: EC-18-0329-s003.xlsx-PWS_miRNA_validated_targets-Unnamed_37
Caption: Supporting Data 2
Genes (483): EID2, MARCKSL1, DNAJC15, TOGARAM2, TSC2, CDV3, TRUB2, LRRC20, AMIGO3, CAMK2G, ELP6, CDH20, FSCN1, ELOVL2, PODN, ZDHHC8, DOT1L, RASA4, RALGPS1, KATNAL1, SCAP, ZFAND3, RORB, AFF1, CEP43, UBOX5, RCBTB2, TMEM229B, CD99L2, CNTROB, TMEM141, SETD1B, SIPA1L3, RELL2, JAK3, ZNF710, GALNT14, AP2A1, CBL, TBL3, MAP4K2, TSPAN11, CYLD, PLET1, RORA, CASP10, PCYOX1L, UBE2M, KRTAP3-3, OTOF, METTL27, MEX3A, LNPK, CHRNB3, CASC3, DOCK1, NUDT3, DNASE1, SLC25A44, EPO, JPH4, AQP2, JADE2, CAMKV, PRR36, LHPP, MEF2D, E2F7, EML2, NXF3, AHDC1, KCNN3, ACTR1B, SFTPC, ANKH, ZNF341, KIF21B, RILPL1, POLR3GL, ORMDL3, NPFFR1, CXXC4, CANX, CLK2, DIRAS1, NFIB, EFEMP2, PPTC7, EIF1AD, RIMS3, NINJ1, NSFL1C, FOXO4, FASTK, OTUD5, TBC1D22A, KATNIP, JAKMIP2, TMEM63C, SLC9A5, BEX2, PDZD4, DRD2, B3GNT9, B4GALT2, BCL6, ENPP1, DST, LRWD1, USP28, ST3GAL3, NAGS, SLCO2A1, LYRM2, FGF14, PEX26, SH3PXD2A, ZBTB11, CRLF1, AQP12B, KIR3DL2, HAPLN3, COL1A1, RBM20, RAP1GAP, TADA2B, CAMK2N2, ACIN1, NYNRIN, OSBPL7, ZNF675, ITPKB, FFAR2, CPN2, TNRC6B, FGF1, CTRC, ZNF529, CC2D1B, AMZ1, MYLK2, MTRF1L, TPBGL, SLC22A25, REV3L, NIPSNAP1, SNRPN, APEX2, FAM186B, PYGO2, LRTM2, ITGAL, FBXL12, RNF31, PRAMEF1, GLYCTK, GPHN, TNPO1, MUS81, GAS2, ATG9A, THSD4, ITGA3, PBXIP1, BMP2K, ATRIP, SPTSSA, FBXW7, ZNF273, RTL8C, RNF157, SMARCC1, PPP2R5D, DCHS1, ZNF81, GDPD5, STK25, CIDEA, PTPN9, KMT2C, FKTN, SLC2A6, ZNF736, PHF21A, KAT8, PABPC1L2A, UPP2, EML3, FZD4, DBH, HELLS, NOP9, STMN4, CCDC33, CNNM2, QSOX1, ADGRA1, WNT3, ATAD3C, AGRN, LRP5, SIGLEC12, KANSL1, SLC13A3, PAX2, ACBD4, LRCH3, SBNO2, TRIM39, DGCR6, BMPR2, SLC7A3, KCNH3, ELL2, CHRDL2, HSPB6, MXD4, MAZ, MROH7, WWTR1, PTCHD1, TWNK, ZP1, SAMD4B, APCDD1L, SERINC5, PSD3, CS, CBARP, UNC5C, C5orf47, TSPY1, TSPY2, TOMM34, NCDN, CTRB2, IL22, ADAM19, NDUFA1, CPLX3, MAP3K3, NUTM2E, KBTBD3, COG6, CD86, AP5B1, ZNF740, RC3H1, PDCD6IP, NEBL, RGS5, TSPAN9, RAB7A, MCMBP, PRR14L, POLB, SLC25A38, NALF2, EIF2AK2, HAP1, GRID2, LAS1L, BAK1, CYP2C8, ZNF266, OVOL1, ZFYVE26, PAK4, ABI2, ARC, DRC5, PPP1R1B, DDAH1, NRG4, COG4, VRK3, ZMAT2, ZNF687, IFITM10, TTC22, TRIB3, BTN2A2, NAV1, AQP1, DMKN, RAVER1, SYCN, DPPA4, DNAJB5, PLEK, SGSM1, TBCD, PCSK7, CCBE1, HEMK1, PRRT2, GMPPB, DMRTC1B, ZNF716, RAB18, GPR62, IP6K2, HIVEP3, CCDC27, SEMA3F, KSR2, SMG7, POLA2, SLC9A8, GALNT16, ONECUT2, COMMD2, ITSN1, CLEC2L, NFIC, LY9, TNS4, KCNJ15, DIS3L2, TFE3, TMEM201, RNF44, CPNE6, C1orf226, TBC1D1, SPINT1, PLEKHO2, TRAPPC1, DUT, ADARB2, BEX1, EYA4, TUBGCP4, TMEM132E, GSKIP, CD37, REEP4, CARMIL1, SLC39A10, RERE, ATXN7L2, ARPC4-TTLL3, GAS2L1, WBP2, RNH1, LTBP3, RAET1E, VANGL2, ESRRA, NKX2-2, USP9X, ALDH5A1, OPA3, TARS2, ATOX1, TREML4, ZNF620, TSPAN33, DDR1, IGSF10, KCTD15, DEDD, TMEM98, TCTA, BMP1, VAMP5, FOXRED2, TMEM231, SLC6A3, PFN2, SULF1, SLC35F1, MAP4K1, MAPK8IP2, AIFM3, STMN2, ANKRD44, STX1B, SH2D4A, SH3BP2, INTS14, PIRT, PMEPA1, KDM2A, TJP1, EEF1AKMT3, MAFG, CCL22, LRRC14, SH3KBP1, EMILIN3, ELAPOR1, IFNA1, PIGP, COX16, COLGALT2, SLC26A4, CLVS1, KCNK3, FAM221B, SLC50A1, CDR2L, HPS1, ZNFX1, TUSC2, ABL2, LIMD2, LANCL2, CC2D1A, UBE3B, DYRK4, SCIMP, RTN4RL2, CSF3, LILRB4, ZC4H2, C2, CCDC69, RNFT2, TRIM47, MTCL2, PEX5, LRRK1, RNF130, MARK2, WDR4, ACTMAP, DR1, FXYD6, EFCC1, LRP8, PCDH19, DAPK3, ERV3-1, MMP24, PXN, CCNY, PLPPR2, CACNB3, UBTF, WIPF2, KDM3B, PEAR1, CPNE1, DNPEP, ZNF277, NPSR1, ZNF692, LAMC3, PLXDC1, PGAP3, CREB3L2, ARHGAP19, ANKRD52, MPP2, OTP, NCR3LG1, SZRD1, BOLA2B, ESR1, FSBP, FBXL19, NOTCH3, ATP1A4, ILRUN, WNK1, RBM39, SPATA20, TRIM46, HECTD4, MFGE8, ZNF41, CDK18, PRAMEF7, SNED1, NOTCH1, PYCR3, TSHZ2, TTLL3, PABPC1L2B, CDCP1, SLC6A6, PRND

Column: EC-18-0329-s003.xlsx-PWS_miRNA_validated_targets-Unnamed_41
Caption: Supporting Data 2
Genes (176): MARK1, SZRD1, TMEM132A, TACC1, ALS2CL, UBA6, EFNB1, CLIP3, GPCPD1, ZNF773, SPNS3, PLA2G6, NGEF, SUPT3H, STARD8, LYPD5, SLC25A44, FUT1, VKORC1L1, PREP, CPLX4, SENP3, ESRRA, ZFHX3, SERINC5, RPS6KA5, INPP5B, PA2G4, SMARCD1, SCN8A, KANK4, ENC1, RPP14, RIN3, FLNA, SETD5, TRH, SOX10, ARB2A, ATCAY, TMEM41A, AQP5, SOX12, SUFU, PGRMC2, ANXA11, FRMD4A, ANKEF1, TBC1D3B, PEX26, ANKRD52, PCDH12, XIRP1, L3MBTL1, BAP1, TTC31, CPEB2, SOX4, CELSR2, DUSP16, WASL, AGAP1, MAPRE1, PDAP1, DYNLL2, NPAS2, SELENOW, HYDIN, ZDHHC9, ADAM11, ZNF429, CFAP47, GLYR1, ZNF561, MTCL2, LHX2, CRTC2, SETD1B, TMEM260, ESPL1, BCAS3, DPF3, ADD3, ATP6V1G2, CBX6, MAL2, ERVFRD-1, EIF4G1, VPS26B, EVC, ANGPTL2, FLNB, PTPRU, ROBO1, STAMBP, RHBDD1, SOX7, TECR, XBP1, VSX2, CNTNAP4, MINK1, SH3BGRL2, OPALIN, DACT2, TBCEL, SF3B2, INAVA, GPT2, CUEDC1, ZNF142, ALKBH5, BACH2, SGIP1, SYNGAP1, LSM4, CDK16, NRXN1, B4GALT3, IP6K2, RELL2, UBE2R2, KLHL18, RBM20, THRA, ZNF862, ZNF571, NUTM2E, DRC8, KRT82, PACS1, PCDH8, NAALADL1, TTC7A, OSBP2, RNF25, FIGN, ITSN1, DNAJC19, ATXN7L2, APP, HSD17B12, CGREF1, ADGRA1, DIDO1, BTN2A1, NCR3LG1, FAM222B, CARM1, LARP1, ASCC2, OLFML1, CLCN2, ERVV-1, CILP, KLK4, ZFHX4, AGBL5, DCAF8, DDX11, CTDSP1, DRAP1, FAM53C, KCNN2, KLF16, SHISA9, LGALS4, MAPKBP1, CDC42SE1, ZNF592, TULP3, PLPPR2, NGFR, RCE1, VSTM4, KMT2D

Column: EC-18-0329-s003.xlsx-PWS_miRNA_validated_targets-Unnamed_42
Caption: Supporting Data 2
Genes (177): TACC1, VPS26B, IFNAR2-IL10RB, VSTM4, CARM1, SENP3, KCNN2, ZNF429, ZNF142, CRTC2, FUT1, MINK1, PA2G4, SLC25A44, LHX2, ZNF561, VKORC1L1, DACT2, DYNLL2, DPF3, CPLX4, RHBDD1, IFT70B, EIF4G1, CNTNAP4, MAPKBP1, SPNS3, LSM4, RPP14, SHISA9, MAL2, MARK1, BTN2A1, CILP, ERVV-1, GPCPD1, TBCEL, VSX2, CELSR2, TULP3, KRT82, ASCC2, ANGPTL2, FLNB, TRH, CGREF1, PACS1, STAMBP, HYDIN, OLFML1, BCAS3, SELENOW, TTC31, PREP, EVC, OPALIN, SERINC5, XIRP1, SGIP1, SUPT3H, SETD1B, TTC7A, CLCN2, CDC42SE1, CPEB2, ADAM11, ALKBH5, NRXN1, BACH2, ENC1, DUSP16, WASHC2A, B4GALT3, PLPPR2, ZFHX3, KLHL18, AQP5, ATP6V1G2, DDX11, INAVA, SETD5, CTDSP1, RPS6KA5, INPP5B, ALS2CL, FAM53C, RIN3, SYNGAP1, PLA2G6, ARB2A, NGFR, MAPRE1, DNAJC19, GPT2, FRMD4A, ITSN1, MTCL2, RELL2, TMEM132A, L3MBTL1, ANKEF1, PGRMC2, APP, ESPL1, RBM20, ANKRD52, FLNA, KLF16, ZDHHC9, PCDH12, SOX4, ESRRA, RCE1, DRAP1, IP6K2, XBP1, SCN8A, NGEF, SUFU, STARD8, ROBO1, LGALS4, OSBP2, GLYR1, CDK16, ZNF571, PCDH8, BAP1, TECR, ATXN7L2, CBX6, AGAP1, ZNF592, KANK4, FIGN, ANXA11, DRC8, TMEM260, THRA, TMEM41A, SF3B2, AGBL5, CUEDC1, SZRD1, NUTM2E, UBA6, ZNF862, KLK4, CLIP3, SOX7, SOX10, NAALADL1, DCAF8, ZNF773, RNF25, PDAP1, ZFHX4, ADGRA1, EFNB1, NCR3LG1, WASL, LARP1, LYPD5, HSD17B12, PTPRU, SMARCD1, PEX26, KMT2D, NPAS2, UBE2R2, ADD3, DIDO1, ERVFRD-1, SH3BGRL2, FAM222B, SOX12, ATCAY

Column: EC-18-0329-s003.xlsx-PWS_miRNA_validated_targets-Unnamed_46
Caption: Supporting Data 2
Genes (704): ZNF594, SELENON, CFH, PMFBP1, REEP2, MINK1, GLI2, FLNA, SEMA4F, ANKRD18A, INTS9, MAX, RASD2, SCN4B, FURIN, SPOCK2, KLK1, STUM, EDA2R, EVC, HIP1, PTCHD4, HMGXB4, NXT2, CD200, CNKSR1, NFIX, PAK4, SUSD4, TATDN2, ARHGAP39, BCL9L, PROSER3, BSN, ZNF219, TPCN1, TGM2, ESPL1, EFNB3, RND2, BMP1, IGFBP5, ATP2B2, CHST3, SIK3, CHAT, CLIP3, ZC3H7B, XKR7, GRB10, FLOT2, ITGA5, SELENBP1, GIPC3, ARID5A, TMEM266, MLPH, FUT1, LPO, IRF5, ASAP1, MLXIPL, ZBTB39, RARRES2, DBF4, PTCH1, ZFP41, ACSS2, MCRIP1, PPP1R13L, FOXK1, C9orf85, TNFAIP1, LPL, ELL, TMEM52, NECTIN1, ZNF141, PPP1R16B, OLFML2A, JMJD8, ANKRD2, SLAIN2, PLEKHO1, HLA-DOA, XPC, CLEC4F, PRAF2, RBCK1, NPLOC4, SLC1A4, CSTPP1, TNS4, HLA-F, RNF123, RNF38, TPD52L1, CSF3R, SZT2, CREB3L1, WWP1, RPL28, PAX5, GPR156, CALM3, ZNF76, POLR1A, SEC14L5, TMEM63C, IP6K1, GYPE, PROX1, SEPTIN3, NPTXR, MS4A15, PROM2, RAB11FIP3, MDFI, TRPM3, ARAP3, PLA2G2F, ACP2, GRIN2B, CABP7, ROMO1, CDKAL1, TFE3, ATP8B3, BMP8B, CACNA1G, WHRN, CC2D1A, DCLRE1C, STK40, BCL2L13, TMUB2, ERBB2, CNOT12, ZDHHC14, ONECUT2, CLCN5, VPS13B, DES, HEMK1, GPR173, SPOP, FCGR2A, PRXL2B, MAP3K3, SMG7, NGFR, NRXN3, PARVG, SELENOW, CYB561D1, STAT6, CLCC1, SLC35E1, TSHZ2, PPP1R18, NCLN, ARL10, ELAPOR1, DCANP1, GRAMD1B, ZDHHC18, HADHA, SLC24A2, COL20A1, MYO1C, ACOX1, PAPLN, ZSWIM8, CNOT3, CDK16, MARVELD1, GNB1L, SBK1, ATOH8, METTL1, NCMAP, CHCHD5, PRR20E, CAMTA2, ZNF155, CD7, ZNF208, ZFP90, UTP25, MLKL, IL17RA, PLCH2, RAB37, SLC39A3, DRC8, SHROOM4, SUV39H1, PDGFRB, LIN54, SMPD4, ACVR2B, EEFSEC, NALF2, MPZ, CASS4, SRRM3, USF2, PRPF3, ZNF333, DAPK1, BAIAP2, SH3KBP1, SUFU, TBC1D16, RIN1, SEMA4G, TMC7, DUOX2, AKNA, TTL, SLC46A1, ORAI2, SDC3, MUC16, MNT, FBXW8, ZNF445, CCAR1, PBOV1, MPP4, TOM1L2, FBXL19, CHRND, TMEM268, SEPTIN6, HMGCS2, TNFSF8, APCDD1, BRD2, CHDH, PYCR1, USP21, FLNB, B3GAT1, LMF1, LY6E, MOXD1, ZDHHC8, PKP4, MS4A10, NANOS2, VDR, ACTMAP, SLC17A9, PLXNA4, CENPP, MMP14, ERI3, IGDCC4, CNP, CEP85, ABR, MYL6, PTPN23, RGP1, ABHD14B, TSPAN14, CACFD1, SEC16B, NOS1AP, MFNG, SLC23A3, MYO18A, KIRREL1, ABCG5, MGLL, MED15, IRF4, DCDC1, SRRT, ADCY1, WDR73, NCS1, SACK1G, QTGAL, KCNB1, PDLIM7, PLEKHO2, PLVAP, FBXO44, CRTC1, HCFC1, ITPKB, NFAT5, HMGA1, PCCB, PPP1R11, AFAP1, SMARCC2, MYLK, SDHAF2, ATP2A1, PIK3R5, DNHD1, POU2F2, SLC25A44, TMEM54, KLK4, ASIC1, PTK7, FTO, FAM78B, SZRD1, AQP2, PFDN1, PRR20B, NKIRAS2, CD8A, CNNM4, CNOT1, XIRP1, USHBP1, NFIC, C10orf53, SEC24D, PER1, TGFB1I1, PARN, NTRK3, B3GALT5, SYNDIG1L, CPA6, UAP1L1, AGER, PPIF, BCAM, CYP11B1, CEACAM6, RMC1, NUTM2E, KLHL6, NOVA2, GGA3, ABCG4, TRAPPC10, ZKSCAN3, GNG13, DMRTC2, MTREX, ZFYVE26, SLC8A2, ATXN7L2, MOB3A, NTMT1, CPAMD8, CISH, CDK18, ZNF536, CACNG8, GALNT16, LIMD2, SEMA7A, HAP1, SIX3, YAE1, ALX4, ONECUT3, TRMT61A, LRRC75A, MED1, TCF7L1, SKIC2, BBS2, ADAMTS2, BABAM1, PLEC, CDC14A, NRL, RAB6B, CPLANE1, NCKAP1, ARID3B, NOL6, ZNF346, TGIF2, RUFY4, LTA, NPSR1, PTPN21, ACVRL1, ZNF18, C14orf180, DMWD, PGLYRP2, ARHGDIA, PKP2, RAB11FIP5, MAPKBP1, WBP4, ITSN1, CNTFR, FKBP8, SLC35D2, CBX2, HYDIN, ACE, GPR37L1, ADRA1A, WDFY4, SMIM21, JADE2, PHC1, MRPL10, SCYL2, NF2, ACSF3, KCNS1, KBTBD13, ADAMTS10, ATXN7L1, SHMT2, NECTIN2, PTK2, PER2, KRT5, SMAD3, TMEM127, WNK4, ZNF341, FGD3, PPP1R7, REX1BD, TRABD, ILK, TSPAN11, TRARG1, PRCC, SLC7A8, WDR62, MOB3C, RAD9A, PAX7, ZNF608, RIMS4, FAM222B, TMEM178B, SMYD1, DPYSL5, ANKS6, BCAR1, SYNGAP1, EXOC7, KRT85, MCTP2, CHRNA4, RBM28, TCF7L2, ZDHHC22, DACT2, SAP30BP, ST3GAL1, ZBTB16, TJAP1, RBP1, HAL, DBNL, KIAA0930, SPATA32, LMX1B, FBXW11, TMEM86B, KCNN4, PMF1-BGLAP, CDHR5, PRSS21, GRM2, CIMIP2B, KCTD19, SPEN, KCNJ5, PABPN1, FBRS, PNKP, KCNE3, SLC9A8, MEN1, DENND11, BTNL2, ESPN, RIN3, NAGLU, ADCY6, IQSEC2, IRF7, ZNF142, ATXN2, RBM38, CABLES1, NAA60, IQSEC3, ARHGEF2, WTIP, ERGIC1, STARD5, SLC38A12, AGAP2, WRAP53, SACK1A, SLCO2B1, BCAN, ZFAND3, SLC5A5, HDAC5, IFI44, VAMP1, STK36, CNIH2, NAPA, AFF3, SPOCD1, SP1, GPATCH8, LAMTOR4, ARID3C, DENND1C, ADM2, IL6ST, ACAN, VSIR, CELSR2, IL17REL, NBPF11, IGF2BP1, KCNIP3, PACS1, ADAP2, CCDC32, TAF6, RPS6KB2, FAIM2, LYNX1, ENSA, HSPB6, ARRDC2, ZMIZ2, ISG20, CRTC2, TMEM229B, TP53BP1, CUX2, CHRM1, INA, STAC2, ARNT, RAP1GAP2, CIMIP5, LSM2, YY1AP1, RAB43, RELA, KPNA6, TANC2, FCAMR, CPLX2, CPTP, PJA2, ZNF429, TTLL6, XRCC3, MXD4, VPS37D, LRRC75B, SLC12A4, P4HA3, L1CAM, TBL3, HSPG2, TLX1, P4HA2, EME2, SPNS2, SLC35B4, FOXN3, ST6GALNAC6, DRC5, P2RX1, CACNB3, C10orf67, CAMK2G, ZFPM1, WARS1, HAUS5, RMND5B, SDK2, MLXIP, LYSMD4, ACVR1B, ANKRD34A, SLC25A23, DUSP8, TXLNA, KRTAP10-7, NSUN5, TBC1D3B, MGRN1, FCRLA, TNFRSF8, GTPBP1, MLX, SGSM2, PCDHA6, WDR97, BORCS8-MEF2B, CDH24, SREBF1, NFIB, PRR20D, UBR2, RTBDN, TMEM107, CDC42BPG, POU2F1, CLDN19, WDTC1, ATXN2L, COPS3, IL18, EPHA8, TYRO3, RASA4, TTLL3, BCL6, MAP3K9, KIF19, PRX, SORBS1, PRMT5, CEP43, GRIK3, PNMA8B, TIFAB, NCAPD3, PHLDB1, PMM2, NFATC2, MUC5B, MTCL2, PTMS, TSPAN33, SLC45A2, KCNE4, CSNK1G1, CDK17, CD6, SLC43A2, PLPPR2, PFDN6, PML, ZNF410, VPS37C, FBXO41, SSBP1, RNF44, KDM6B, PEX26, KSR2, SCNN1G, SH3BP2, UBR5, L3MBTL1, IL20RA, ELFN2, CEMP1, DRG2, TFCP2L1, CENPT, PARP16, HES6, PSD4, MTMR14, OSBP2, SMPD3, BBC3, RTL4, ADRB3, BTRC, CD300LG, ELAVL4, TINAGL1, SH2B1, KIF6, CFLAR, SCUBE1, USP6NL, SLC6A9, NUCLEOLIN, BOD1L2, EIF4G1, VPS4A, CX3CL1, TET3, LYRM1, ST3GAL2, CCDC38

Column: EC-18-0329-s003.xlsx-PWS_miRNA_validated_targets-Unnamed_47
Caption: Supporting Data 2
Genes (699): LYSMD4, NFIB, WDTC1, CC2D1A, SHMT2, BBC3, ELAPOR1, CABP7, NKIRAS2, KCNE4, MYL6, TRABD, RTL4, SEC16B, DENND11, PLXNA4, CHAT, SCN4B, PDGFRB, MMP14, RNF123, SLC23A3, SELENOW, CDKAL1, WDR97, CHRND, ARHGAP39, SDHAF2, SMPD3, SUFU, SORBS1, HAUS5, SACK1A, ARID3B, KCNN4, NGFR, MLXIPL, ZSWIM8, ZMIZ2, ZFP90, TIFAB, SZRD1, SELENON, ILK, STUM, IQSEC2, PKP4, SLC45A2, DES, DBNL, TYRO3, UAP1L1, PRAF2, OLFML2A, MLKL, CLEC4F, LPL, CALM3, IL20RA, IRF7, RAP1GAP2, PCCB, SDK2, HSPG2, ASIC1, SLAIN2, ZNF608, PTMS, MED1, GIPC3, CHCHD5, CEP85, IL18, PTK2, KCNE3, NALF2, ZFAND3, SUV39H1, KCNB1, USF2, NOL6, ZNF445, FOXK1, NTMT1, PER1, PBOV1, TMEM127, PRX, TPCN1, ITGA5, ARRDC2, FGD3, JADE2, SCUBE1, NAPA, CRTC2, ATXN7L1, IP6K1, CX3CL1, CIMIP5, PRR20D, CDH24, SELENBP1, ZNF536, MPP4, KRT5, BRD2, RNF38, BMP8B, SH2B1, SYNDIG1L, PJA2, GRIK3, NANOS2, HSPB6, RAB11FIP3, NCLN, SREBF1, CD6, RMND5B, OSBP2, USP21, MGLL, CNIH2, SMG7, CHDH, STAC2, COL20A1, CRTC1, AGAP2, KCNJ5, YAE1, ELFN2, HMGA1, CHRM1, CACNB3, RPL28, FBXO41, ADAMTS10, ADRB3, STK36, TINAGL1, TCF7L1, CFLAR, PAPLN, TJAP1, CACNA1G, MED15, DRG2, CDHR5, MCRIP1, LMX1B, BOD1L2, MTMR14, BMP1, ZDHHC22, LYRM1, HLA-F, PPP1R18, HMGXB4, INTS9, IQSEC3, RELA, TGIF2, SH3KBP1, HCFC1, RBCK1, IGF2BP1, EDA2R, NOS1AP, LYNX1, CUX2, ARID3C, KCTD19, NFAT5, CNOT3, BABAM1, SLC1A4, TRMT61A, SAP30BP, RASD2, FAM78B, FLOT2, SRRM3, TTLL3, IRF4, NSUN5, WHRN, DMRTC2, TBL3, RBP1, MS4A15, CNOT1, CPLX2, KSR2, COPS3, FBXW8, NFIC, SP1, FTO, XKR7, SLC7A8, RND2, LY6E, SPNS2, VPS37C, C14orf180, SPOP, TLX1, SZT2, BAIAP2, CNKSR1, TET3, P4HA2, WARS1, GGA3, MYO18A, CENPP, CCAR1, NPTXR, SLC5A5, TMUB2, DPYSL5, NFIX, ZNF346, EXOC7, ATOH8, TNS4, ERGIC1, C10orf67, PPIF, ST3GAL2, MOXD1, CSTPP1, HADHA, GPR156, SPOCD1, PLA2G2F, CSF3R, CACNG8, PCDHA6, PPP1R16B, CPAMD8, NCMAP, NCAPD3, TMEM229B, NRL, MYLK, ARL10, ZDHHC14, DRC5, PLEC, SLC38A12, KPNA6, MOB3A, GRB10, NAGLU, SLC6A9, FCGR2A, CDK16, BCAR1, ELL, CDK17, SLC39A3, FBRS, MXD4, USP6NL, IL17REL, PHC1, PHF24, ORAI2, SHROOM4, PML, ABHD14B, SUSD4, ZC3H7B, STARD5, PRSS21, FKBP8, HIP1, FLNA, MUC5B, ZNF155, EEFSEC, HYDIN, SEMA4G, CELSR2, EPHA8, MLX, IFI44, FLNB, ESPN, MNT, ZNF76, CLCN5, RAB37, XRCC3, SEC14L5, GYPE, PACS1, LIN54, ACP2, PLCH2, PLEKHO2, LTA, CABLES1, ATXN2L, EVC, TMEM52, HLA-DOA, RBM28, NRXN3, SSBP1, ST6GALNAC6, STK40, LIMD2, TSPAN11, PFDN1, RAD9A, ASAP1, PPP1R7, CEACAM6, USHBP1, ARHGDIA, SGSM2, ITPKB, ZKSCAN3, ST3GAL1, CD300LG, TSHZ2, FBXO44, RUFY4, CNTFR, GNG13, MUC16, ZBTB16, DCDC1, FUT1, HDAC5, GRAMD1B, TSPAN14, CCDC38, CENPT, CASS4, KCNIP3, ADAMTS2, IGFBP5, PPP1R13L, MYO1C, FBXL19, WDR62, UTP25, MTREX, TRARG1, CPA6, FCAMR, SRRT, SLC35B4, EIF4G1, MAP3K3, TAF6, BCL6, HEMK1, CLDN19, TANC2, ELAVL4, KIAA0930, MS4A10, KLK1, NTRK3, FAM222B, C10orf53, ERBB2, SLC25A44, ACTMAP, ITSN1, ACSF3, MOB3C, ZNF429, ABR, DMWD, ATXN7L2, POLR1A, NAA60, RIN3, FOXN3, MINK1, CIMIP2B, CAMTA2, TMC7, HAL, WWP1, ACSS2, ACOX1, SYNGAP1, FAIM2, CEMP1, NFATC2, ZFYVE26, TCF7L2, ACE, ANKS6, ALX4, ONECUT2, ATP2B2, TTL, SLC46A1, PDLIM7, XPC, ANKRD2, TOM1L2, SLC24A2, CNP, PRMT5, MTCL2, PFDN6, WBP4, DUOX2, TNFRSF8, MARVELD1, CDK18, KBTBD13, TXLNA, CHST3, DACT2, PARP16, NXT2, SKIC2, BCAM, AFF3, RBM38, LMF1, CLCC1, CYB561D1, ZNF208, GTPBP1, APCDD1, PGLYRP2, SLC25A23, IL17RA, ENSA, ADM2, WTIP, P4HA3, VPS4A, ZDHHC8, ZNF341, ADRA1A, EME2, UBR5, RAB11FIP5, PPP1R11, SCNN1G, PEX26, TP53BP1, GPATCH8, CSNK1G1, LRRC75B, SLC35E1, CDC14A, MAPKBP1, PMM2, PAK4, ABCG4, TTLL6, REEP2, SEC24D, NCKAP1, INA, WRAP53, XIRP1, L3MBTL1, PMF1-BGLAP, FCRLA, PNKP, PAX5, RAB6B, MEN1, PRR20E, L1CAM, CPTP, VAMP1, TGFB1I1, WNK4, TMEM266, ARHGEF2, SPATA32, NUCLEOLIN, SIX3, NCS1, TSPAN33, KCNS1, ZNF219, C9orf85, AKNA, ARID5A, CAMK2G, PTPN21, ADCY1, ACVR2B, SBK1, CDC42BPG, DENND1C, PROX1, SPOCK2, RIN1, IGDCC4, PNMA8B, MAP3K9, RAB43, SPEN, CYP11B1, SCYL2, ZNF594, PROM2, CD8A, DRC8, TATDN2, YY1AP1, PABPN1, ISG20, SLC9A8, PTCHD4, ADCY6, MDFI, PRPF3, VDR, BSN, NUTM2E, BCAN, ZNF333, KLK4, TBC1D16, GPR37L1, ZFP41, SEMA7A, CISH, DAPK1, HAP1, JMJD8, GRIN2B, ZNF142, TMEM178B, DCLRE1C, PROSER3, TFCP2L1, METTL1, MAX, SEPTIN6, TMEM268, ACVRL1, ZNF18, TRPM3, ARAP3, SLC12A4, ADAP2, LAMTOR4, CFH, TPD52L1, CEP43, KLHL6, BCL2L13, LSM2, SDC3, AQP2, HES6, RTBDN, CD200, DNHD1, POU2F1, UBR2, ATP8B3, NOVA2, CCDC32, GNB1L, GALNT16, IL6ST, PSD4, ZNF141, PARN, EFNB3, MLPH, CHRNA4, TMEM107, CREB3L1, BCL9L, KIRREL1, DBF4, KIF6, BTNL2, MPZ, SIK3, ZDHHC18, VPS37D, ZBTB39, SEPTIN3, PLVAP, SMIM21, MRPL10, FBXW11, DCANP1, GPR173, PAX7, TNFSF8, GRM2, REX1BD, RMC1, LRRC75A, SLC35D2, PRR20B, BTRC, IRF5, NPSR1, NECTIN1, ACAN, P2RX1, BBS2, MFNG, ATP2A1, WDFY4, CD7, PHLDB1, SMARCC2, CNNM4, TMEM86B, ROMO1, WDR73, PKP2, PRCC, NF2, ERI3, KRT85, MGRN1, FURIN, CBX2, DUSP8, ZNF410, STAT6, TGM2, SMYD1, ZFPM1, PIK3R5, TFE3, NPLOC4, PTK7, QTGAL, VSIR, PTCH1, GLI2, PYCR1, SEMA4F, SMAD3, B3GALT5, TMEM54, POU2F2, NECTIN2, AFAP1, MLXIP, RGP1, ABCG5, SLC17A9, CPLANE1, ARNT, VPS13B, SMPD4, SLC8A2, RPS6KB2, PER2, CACFD1, RNF44, CNOT12, ESPL1, PRXL2B, MCTP2, KIF19, SH3BP2, CLIP3, RIMS4, B3GAT1, AGER, ACVR1B, TRAPPC10, RASA4, PTPN23, PARVG, KDM6B, LPO, PLPPR2, RARRES2, PMFBP1, PLEKHO1, ATXN2, SLCO2B1, HMGCS2, TMEM63C, SACK1G, SLC43A2, ONECUT3, TNFAIP1

Column: EC-18-0329-s003.xlsx-PWS_miRNA_validated_targets-Unnamed_51; EC-18-0329-s003.xlsx-PWS_miRNA_validated_targets-Unnamed_52
Caption: Supporting Data 2
Genes (21): EPN3, ESPN, PLGLB1, STK35, OLFM2, TAF3, MGAT5, DDC, GPRC5B, MINAR1, RTP5, KIF1C, SDR42E2, CWC27, NR5A1, PFDN6, ANKRD52, CNTROB, PRMT2IP, EVX2, GGCX

Column: EC-18-0329-s003.xlsx-PWS_miRNA_validated_targets-Unnamed_56
Caption: Supporting Data 2
Genes (362): SEZ6, WASF2, DIP2C, MYOG, MARK4, ZDHHC9, WIPF3, NQO1, USP49, KIR2DL3, LILRB4, SUPT3H, SBSPON, ARHGEF11, DDX11, MOCS1, CERCAM, DEDD2, MAML1, NAT16, HNRNPR, JAZF1, IKBKG, ARL4A, KMT2A, MEGF11, ITCH, NUTM2E, ACP6, SGK1, R3HDML, ZNF74, OAS3, INTS3, DIS3L2, NEK6, DNAJC18, MAP7, CTAGE1, MAN2A2, FRAS1, RUNX1T1, KIR3DL1, UGGT1, GOLGB1, SP110, HDAC9, TCTN1, HNRNPA3, ADGRF3, HMG20A, CTBS, HEPACAM, CILP, KCNB1, SMARCD1, CNNM2, CDK6, ORC2, TUBA1B, NCAM2, SPTAN1, BPTF, USP14, GFOD1, STOML2, ARFIP2, TGFBRAP1, KMT2E, CYBRD1, IL17RE, SH3BGRL2, PEG10, SLC5A7, CLMN, TP53TG3D, OPCML, GRWD1, MBD6, SYT2, TOGARAM2, PAEP, PIANP, ZSCAN31, USH1C, PTPRD, ARHGEF6, KIAA0513, TBC1D13, BPIFB2, FNDC3B, ALPK3, NOS1, TP53TG3C, C11orf68, PAG1, NFYA, CLSTN2, LY6G5B, C20orf202, VSIG4, XKR7, SCN2B, SMARCC2, TG, IFFO2, SACK1F, SERTM1, AZIN2, RIMOC1, RPS4X, WRAP73, SDR16C5, GPR3, FAM86B1, ZBTB34, TLL2, SF3A1, CFAP298, KCNQ3, PLCG1, SSR1, FHL1, ZBTB26, PTGER2, TBXAS1, DCX, BCL2L14, HOXA13, PITPNM3, POMGNT1, TEP1, TMSB4Y, DCDC1, EHD2, OSBPL1A, ST6GALNAC6, SPOCD1, ZHX3, CMIP, ACVR1B, CEP85, CST9, UBR1, KLRC3, THEM6, FOXN3, POU2F1, RAB1B, KIAA1217, CDRT15L2, SATB1, ADD2, HEMK1, BTNL3, SLC20A1, HOXD12, PLEKHG3, ZNF773, IL9R, CCDC34, STAT3, MEF2C, NEU1, PPP1R9B, CTSH, MAPK10, ANKRD23, TPP1, TP53TG3, FBXO41, ADCY6, C8orf58, INTS9, KPNA6, EVPLL, FADS2, DDI2, C1orf21, MTFR2, TMED7-TICAM2, GPATCH2L, FAM135B, RIMS2, KCNS1, KIR3DL2, FKTN, ALMS1, KCND1, SV2A, TEX2, COL5A3, LUZP1, STK35, N4BP1, PSD4, PTGS1, WNK2, CAPN6, DOC2A, MISP, SDC3, KDM2A, WDR26, TCF4, ZBTB40, LANCL3, ARHGEF4, KLF12, HJURP, ATXN7L3B, PELP1, CDH6, TRIM4, IRF4, ADD3, LCE1F, SYT1, MST1R, SLC17A3, BRD4, CDON, NFYC, CD84, VPS39, PRMT2, GFRA2, MASP1, ETV4, PPP2R3C, ALG3, NCKAP1L, TUBA1C, KLHDC4, RGS7BP, SH3GL2, BAZ2A, MBOAT2, MRPS12, SLC30A4, ZNF142, HEBP1, PPP6C, ARL6IP1, CCNL1, PDE8B, BCL2L2, EMILIN3, GPATCH8, RC3H1, KCNIP1, DDX60L, SHISAL2B, L3MBTL1, SLC6A17, SOCS4, KCNK3, RASSF4, NCAPH, FAM86B2, EFNA5, NEURL4, FAM53C, CAMKV, SLC13A2, KSR1, RGMB, ARID3B, EDNRA, LRRC20, TROAP, CX3CL1, NCAPD2, RAP1GAP, SLC2A1, ESCO1, KIF21B, TMEM63C, PARP6, ADAMTS4, RASSF1, NAMPT, FMNL3, PLS3, GSTM5, IAH1, SYT11, PGF, GABPB2, ACVR2B, STAC2, SCAP, KMT2D, PNMA8A, PEX6, TAF4, DESI2, LHFPL4, ACSS1, DENND2D, ZIC3, KBTBD13, CDRT15, PPIP5K2, PRMT6, ZMAT3, SLC37A1, ANKS6, C6orf89, RHEBL1, OTUB2, NOS1AP, SYT13, EEF2KMT, JUND, EGLN3, ENO3, PIM1, KIF11, PNKD, LONRF1, DGKI, AQP2, MKRN1, RELL2, THRA, TSPO2, KCNQ4, GPR85, ONECUT2, ADAM10, NSUN4, KCNJ12, FRK, IL17RC, CBLN3, EFNB3, LSM12, PADI1, SUSD5, C17orf67, GABRB2, NUTM2D, TENT4A, FAM135A, BCORL1, SORT1, TMEM127, KCNJ6, TRIM35, PRR3, NUTM2F, NFKBIA, PGS1, TEX261, ERAP2, KIRREL1, RARG, CALM3, GGCX, PUM2, IKZF4

Column: EC-18-0329-s003.xlsx-PWS_miRNA_validated_targets-Unnamed_57
Caption: Supporting Data 2
Genes (361): CTAGE1, MBOAT2, C6orf89, CAMKV, FRK, KIR3DL2, SH3GL2, TMSB4Y, FOXN3, GOLGB1, RIMOC1, TROAP, FAM135A, ACVR2B, STAT3, ADD2, ORC2, DESI2, TRIM4, PRMT2, R3HDML, NEURL4, LONRF1, BPTF, ARHGEF11, KCNK3, RC3H1, TMEM63C, PNMA8A, NEK6, CFAP298, ARID3B, SCN2B, STOML2, SP110, KCNQ3, ADGRF3, GFRA2, DEDD2, BAZ2A, DDI2, SF3A1, IKZF4, KIR3DL1, ESCO1, ITCH, TMEM127, DENND2D, TBC1D13, ACP6, BCL2L14, PPP2R3C, PPP6C, LY6G5B, KCND1, HJURP, GFOD1, DGKI, POU2F1, CDON, PIANP, PLS3, SCAP, TG, ALPK3, ALMS1, NOS1AP, BCORL1, VSIG4, MAN2A2, BTNL3, NUTM2F, OSBPL1A, DNAJC18, MASP1, SYT1, HNRNPR, GABRB2, NFYC, HEMK1, PPIP5K2, USP49, XKR7, MKRN1, L3MBTL1, DCX, ARL4A, TENT4A, WASF2, C11orf68, KCNJ6, INTS9, PTPRD, ZHX3, TCF4, CST9, EDNRA, KCNB1, MISP, TMED7-TICAM2, TUBA1C, TAF4, TRIM35, CCDC34, MAPK10, RIMS2, RGS7BP, IL17RC, SLC20A1, CLMN, PSD4, RARG, SATB1, CMIP, LUZP1, OAS3, SH3BGRL2, ZNF74, C17orf67, LANCL3, ZIC3, SEZ6, NAMPT, TEP1, KSR1, IFFO2, BRD4, GGCX, KLHDC4, RASSF4, ANKRD23, MRPS12, CTBS, TP53TG3D, ADCY6, MARK4, FAM135B, HDAC9, SLC5A7, CERCAM, MAP7, ENO3, CBLN3, LSM12, ZBTB40, ONECUT2, HNRNPA3, KCNQ4, SSR1, THRA, MYOG, KMT2A, LRRC20, SLC2A1, CDRT15, FAM86B1, FNDC3B, TLL2, HOXA13, SLC6A17, LILRB4, GRWD1, NUTM2D, SDC3, CD84, FHL1, IL17RE, FRAS1, WDR26, PAEP, PDE8B, KCNJ12, WNK2, ZNF773, CX3CL1, TUBA1B, SUSD5, PGF, PUM2, ZDHHC9, KCNS1, CALM3, ARL6IP1, MBD6, TP53TG3C, ACVR1B, OPCML, GPR3, PEG10, ADD3, GSTM5, ADAM10, BCL2L2, RAP1GAP, WRAP73, HOXD12, OTUB2, LCE1F, ALG3, THEM6, SMARCD1, ANKS6, FADS2, KIAA1217, ZBTB34, CNNM2, FKTN, ADAMTS4, CDH6, NFKBIA, ZMAT3, KIAA0513, NFYA, USH1C, RPS4X, C20orf202, HMG20A, SBSPON, STK35, SERTM1, KMT2E, NCAM2, RHEBL1, PITPNM3, DDX60L, SMARCC2, CCNL1, ERAP2, NOS1, SORT1, UBR1, C8orf58, TBXAS1, KIF21B, DOC2A, PPP1R9B, BPIFB2, CAPN6, PEX6, IRF4, ETV4, CDK6, CLSTN2, SYT11, KLF12, EFNB3, FMNL3, AZIN2, HEBP1, SGK1, FAM53C, NCAPH, INTS3, EMILIN3, RELL2, SLC17A3, MEGF11, NSUN4, LHFPL4, MTFR2, ATXN7L3B, KMT2D, PAG1, PNKD, MOCS1, SACK1F, KCNIP1, EEF2KMT, KIR2DL3, MEF2C, PRMT6, NQO1, PRR3, SYT13, POMGNT1, PADI1, KBTBD13, RAB1B, KDM2A, CDRT15L2, GPR85, GPATCH2L, PARP6, KPNA6, SLC13A2, ZBTB26, SPTAN1, HEPACAM, SDR16C5, VPS39, TSPO2, TOGARAM2, DDX11, SLC37A1, WIPF3, ZSCAN31, IL9R, TP53TG3, CILP, RUNX1T1, DCDC1, C1orf21, PLEKHG3, NCKAP1L, ZNF142, PTGER2, TEX2, CYBRD1, SOCS4, GPATCH8, NEU1, ARFIP2, NUTM2E, PIM1, MST1R, SUPT3H, USP14, SPOCD1, PGS1, JUND, N4BP1, NCAPD2, SYT2, DIS3L2, DIP2C, COL5A3, RGMB, FAM86B2, ACSS1, SV2A, NAT16, UGGT1, MAML1, EGLN3, PTGS1, JAZF1, SLC30A4, TCTN1, TGFBRAP1, TEX261, EFNA5, SHISAL2B, KLRC3, KIF11, TPP1, EHD2, AQP2, GABPB2, CTSH, EVPLL, KIRREL1, IAH1, PELP1, ARHGEF4, CEP85, FBXO41, PLCG1, RASSF1, ARHGEF6, STAC2, ST6GALNAC6

Column: EC-18-0329-s003.xlsx-PWS_miRNA_validated_targets-Unnamed_66; EC-18-0329-s003.xlsx-PWS_miRNA_validated_targets-Unnamed_67
Caption: Supporting Data 2
Genes (8): SF1, CPLX1, DUOXA1, KCNC3, KCNH6, BAIAP2, OR4N2, MYOD1

Column: EC-18-0329-s003.xlsx-PWS_miRNA_validated_targets-Unnamed_71; EC-18-0329-s003.xlsx-PWS_miRNA_validated_targets-Unnamed_72
Caption: Supporting Data 2
Genes (13): SDR42E2, HPD, CALU, MINK1, MAP3K10, SOX12, LHX2, ABCC8, SLC8A2, C22orf42, ATOSB, MEX3B, GLI3

Column: EC-18-0329-s003.xlsx-PWS_miRNA_validated_targets-Unnamed_76
Caption: Supporting Data 2
Genes (729): ARHGEF40, MTRFR, USE1, PRDM5, HAPLN1, POLR3E, GTF2A2, UGGT1, QNG1, GABPB2, MINDY2, ERICH1, STK36, MED18, TTPAL, AKAP8, PRELID2, TRAF5, HPCAL1, DZIP1, NFATC2, HYPK, PKLR, ELF3, IL23R, ZNF71, PTAFR, MARK2, DLGAP3, DCAF8, KLHL14, KATNIP, PDPR, GRIPAP1, WDR62, POLR3A, TMEM108, GOLGA6L6, SFT2D2, SPTLC1, RAB2B, ACAN, RPP14, PSMG2, TAOK3, MARVELD3, ARSG, FBXO41, SLC25A36, TMEM37, CINP, ANO5, FOXRED2, AADAT, RIC1, AGAP1, DMAC2L, HYKK, GPR155, SOD2, ZNF626, BBS2, R3HDML, FNDC9, HEYL, CDV3, PTCD1, PTPN9, DDX52, CRCP, ADGRG4, EHMT1, SEMA6D, MAN2A2, KRT78, PTCH1, PAK4, PIH1D2, TREML4, TMEM106A, SOAT1, SMIM22, MTCL2, SCN5A, TIMMDC1, CFAP68, SLC4A1, ATG5, RASGEF1B, RABL2B, ZNF621, INPP5B, OPA3, LYPD5, RAB5B, HIP1, LIMD1, CCDC125, ZNF726, NBPF1, DBF4B, MRPL52, C1QTNF2, RPL37, ANGPT2, LONP2, CACNB2, RPS19, PEX26, TRIM65, PTCD3, PPP1R16B, UNC13A, GOLGB1, CNOT2, C3orf62, SIRPB2, HSPA4L, CLSTN2, BRCA1, FETUB, CD68, BUB3, PEX11A, RSL1D1, DACT3, SUSD6, TRPV1, PIGX, GLP2R, MAVS, B3GNT9, MRGPRX2, AFAP1L1, CASP10, CPEB1, GPATCH11, ICOSLG, MCAM, BMAL2, BAG1, PSMG1, TMEM192, GOSR1, MAPDA, SNRPD3, TXNL1, TRAF3IP2, ZNF525, RPAP2, MYO1C, PARVB, DZIP3, SMIM7, POLR2L, SIAH3, IL10, C2orf76, QTMAN, GPR156, MYO18B, ADAM30, ZNF544, ZBTB8A, FUT2, RBBP4, MEN1, DBF4, SLC6A4, SLC38A7, LRRC2, CLEC14A, CALN1, EMC3, MEAF6, TRIOBP, CCDC28B, LSM8, NAA50, DYRK2, DAPP1, RABEPK, ANAPC16, IL17REL, SLC8A1, ISY1, ANKH, KATNBL1, ASAP1, CDK4, RTL10, TMEM203, THEM4, ATXN3, SEC24D, MAP3K13, C15orf40, CHD7, WDR17, OCIAD2, IRF1, GJC1, C19orf18, HIF1AN, TSR1, FAM153A, RDX, ILF3, RBM3, ZNF526, RNF168, TCTN3, ANO7, ORAI2, PTPN23, ONECUT2, RAP2A, ZNF333, PRPF38A, TMC5, CNKSR3, VAMP2, URM1, RPL28, PPARA, RAB3B, CHMP4C, RUFY4, ZNF429, KIAA0930, STARD9, AP3S2, LIN7A, TIMM17B, EIF2AK2, NFIC, TMEM67, ZNF713, HAP1, TRUB2, RAD54L2, CAPN10, PDP2, CNTFR, GALNT16, DSC1, NUDCD3, NCAPD3, FRRS1L, STAT6, COMMD9, COA8, UBXN7, DNAH11, DGKH, NR4A3, WDR33, LIN54, ERBB4, NOX1, SLC2A3, PIK3R2, CTNND2, ZNF786, ATP2B2, STX7, TMT1A, TMEM107, HAUS2, COL21A1, RIPOR2, ITIH5, CORO2A, JHY, YIPF4, PLEKHA5, UGT3A1, VKORC1L1, GNL3L, CPPED1, GINM1, TAF8, CFLAR, FAM193B, EIF4G1, NHSL3, ZNF37A, KLB, SLC22A2, GAMT, PAX5, CACNB1, CSNK1G1, INTS9, GORASP2, CPT2, RAX2, TMEM127, IL36RN, SEC14L4, EXD2, PRDM2, CALCOCO1, KCNMA1, GPNMB, ACP3, IFNAR2, ZNF570, NPAS4, ZNF486, DDX54, MESD, IVD, MPLKIP, DPP8, PHC1, ZNF285, SLC31A1, B3GNT7, TMEM154, LAX1, MICOS13, NUDT3, KBTBD2, SP1, SHROOM4, PIGP, SLAMF6, SERF2, TIMM29, MAP1A, ANKRD54, ZNF704, TOR2A, CEP112, TNFRSF13B, SWAP70, LMF1, KIAA1958, ZNF346, ACOT9, SYNJ1, NR2C2, NUP43, ZNF669, MED1, CD6, SLC25A16, CASP6, KLHL2, PILRA, XRCC3, CHST5, USP53, NRCAM, SPN, TEKT4, MGST2, CYP20A1, PPP3R1, KCNE3, IRGQ, ARSK, NTRK3, ZNF724, PYHIN1, VHL, ITSN1, CORO1C, CYP4A11, IZUMO2, NFATC2IP, PANK2, RRP8, CTSA, TRIM73, SUGCT, TBC1D3B, ACVRL1, MYO18A, ATF6, CFAP36, IKZF4, STK4, BAHD1, SYNGR1, TTL, RUNX3, ERBB2, ARRDC5, HIGD2B, DOCK2, SUSD5, ZBTB4, DLG5, AFF3, ABI2, CEMIP2, TRIM74, ADAMTS4, FFAR2, NR3C1, ARK2C, DFFA, ZNF813, METTL2B, ATF3, PSD4, MAPK1, CCDC198, SPOP, LRPAP1, ALDH7A1, HEY1, GGA3, COA1, LRRTM4, ARHGEF39, TYRO3, PDCD7, KIF11, RNPEPL1, EPOR, ZIM3, LYRM2, METTL8, TSPAN14, KRABD5, RHOBTB1, KCNN3, NCR3LG1, ZG16, CALD1, SLAMF1, RBL1, KRABD2, SLC33A1, BEST2, DESI2, BLTP3A, ASIC1, MEGF11, NVL, CCDC142, HRH1, GFRA4, WDR97, IRF9, CAB39L, CBX5, KIAA1328, CEP57L1, TSG101, WDR19, INTS8, SEPTIN3, LIMA1, VAPB, FANCC, GRM6, BCLAF3, GTF2IRD2, SLC25A23, KLC4, ABHD11, L1CAM, NLGN1, SLITRK5, SPHKAP, WHRN, CUX2, CASC3, BMP7, TNRC6A, TMEM161A, CHID1, ALKBH4, DGKE, ZNF880, CBX6, DDAH1, SNX27, BCKDHB, SUGP2, SRP68, ACOT11, SYT6, ACAD9, ZFR2, TMEM236, HAUS5, PRELP, CD96, PRR11, SNAPC1, SAMHD1, FAXC, PRDM1, OSMR, LAT2, KMT2C, PFDN6, CLN8, NPFFR1, SRL, NTRK2, ZNF500, KIF6, PTRH1, ZNF347, ETF1, DCAF16, ME2, GIPC3, SLC16A2, SUMO1, GLCE, IL17RA, ZNF426, ZRANB3, LYRM9, NECTIN1, LRRC8E, EHD3, CCDC24, ASB8, BMP1, CYP1A2, DRAXIN, POTEC, CD300E, NUDC, ATP10A, ATM, GPATCH8, KLHL7, RSPH3, TMEM223, UBXN2A, POU2F1, CLMN, SLC37A3, TRPC3, SCYL3, CDC42BPG, SZT2, LSM3, PDE4C, POU4F1, NLRP10, ABCB9, PDE11A, GGT7, DNASE2, HDAC9, CHEK2, GMEB1, RHO, OGT, SMYD4, ABHD15, TAF1A, ST3GAL2, CDK20, SLIT2, TMPRSS13, IPO9, CNOT3, SLC25A33, PLEKHG4B, EFCAB5, ZBTB25, CTSS, NUGGC, LRRC57, POLR1E, LPP, RCVRN, VPS53, B3GAT1, ZNF738, SLC17A5, METTL21A, SYT11, DCUN1D1, FSD2, WDTC1, ANAPC5, NUP155, MED11, SPOCK1, CAND2, TMEM213, DENND2B, MYOM3, GAN, TAB2, WIPF2, GNB4, HNF1A, RNASEL, SGK3, C5AR1, CES2, SMARCD3, PPP1R10, PIGO, LARS1, PLXDC1, NPHS1, AP5B1, SYNGAP1, CPAMD8, ADGRA2, SLC35E3, CACNA2D1, DNAH14, CHCHD5, ZKSCAN1, CAVIN4, RPAIN, CDKL3, HOOK3, CDK19, RRM2, CWF19L1, VLDLR, CAPRIN2, FRMD5, FAM9C, DMWD, PHF12, KCNB1, MRPS11, KCNJ3, RAB42, ZNF14, MIOX, FARSA, ACTR3C, BNIP1, LRG1, ZNF682, GLI2, FMC1-LUC7L2, NMNAT1, LASP1, GPX8, DENND2A, UBE3D, ASAP3, FKBP14, HDAC3, HELLS, VMA12, LUC7L, ST6GALNAC5, GRIN2B, KCNAB3, CDH4, ZNF329, UTP14C, IFT22, NDUFV3, CKAP2L, ULBP1, SH3RF1, PAG1, EME2, RPL23, PAX3, XTBD1, TRAM2, DUSP18, HOXA10, PLCXD1, ZNF320, CWH43, DZANK1, POLR1A, AP4M1, MYADM, YES1, CLSPN, USHBP1, PGK1, SRARP, XIRP1, ZNF142, IFNLR1, AGO1, PRRT1, MRPL57, REL, ECE1, CLTA, RAD1, MPP4, MNMIP1, EFNB3, CPM, CCAR1, GRK4, GSTA4, PLIN5, MRPS21, ARFGEF3, LRRC8B, TIMM50, UBE2Z, LIAS, DMC1, C8orf44-SGK3, TTBK1, NMNAT2, ALPP, SLAMF7, DBT, ELF5, AGO3, CLEC12B, CCL28, ABHD18, ACOT4, NUTM2D, CACNG8, AKIRIN2, LCLAT1, TASL
